Paper: PMC11409031
Source: Rummagene, which extracts columns of genes from supplementary tables. Genes are given as human symbols even where the study used another organism, and not in the table's order.

Column: main.nxml--Gene
Genes (14): PFN1, CDH2, NBL1, CLIC3, ALOX5AP, CDH1, LASP1, KRAS, GAPDH, ISG20, TGOLN2, BAX, ARID1B, DNAJA1

Column: mmc1.docx-0-id
Genes (44): TGOLN2, SLFN5, NOP10, CMC1, RORA, PFN1, NMI, TRIM38, GABARAPL1, NCOR2, CXCR4, TAP1, DNAJA1, CLIC3, PSMB8, CITED2, KRAS, USP34, ISG20, EGR2, APMAP, LASP1, SEM1, GBP1, SLAMF7, CXCL13, ALOX5AP, PSMB9, NBL1, ARID1B, MLLT6, REL, CD3D, CCL5, STAT1, PKM, EVL, CSF1, PSMC1, DNPH1, IFI27, ID3, CHST12, ZFYVE28
